Paper: PMC3620232
Gene lists read by software from the paper's tables and supplementary files (Rummagene). Names were converted to human gene symbols, whatever the organism studied; row order is not kept.

Column: pone.0060451.s002.xls-Feuil1-Unnamed_1
Caption: and incubated overnight at 4°C with primary antibody diluted in MOM kit buffer (see **Table S2**)  (XLS)  Click here for additional data file
Genes (5): AMH, FOXL2, POU5F1, RSPO1, SOX9

Column: pone.0060451.s001.xls-Feuil1-Unnamed_1
Caption: the presence of SRY using PCR with head genomic DNA and specific primers (see **Table S1**)  (XLS)  Click here for additional data file
Genes (13): AMH, BMP15, DMC1, DMRT1, FOXL2, HPRT1, NANOS2, POU5F1, RSPO1, SOX9, SRY, STRA8, WNT4
